Paper: PMC9002741
Gene lists read by software from the paper's tables and supplementary files (Rummagene). Names were converted to human gene symbols, whatever the organism studied; row order is not kept.

Column: plants-11-00897.nxml--Tigernut_ID
Caption: were separated based on size, color, and shape and identified based on tuber source. **Table 2**  Tigernut selections used for hoop house and field studies at Rutgers University between 2008 and 2021NG1NG2NG3NG4GHMVOGSKT-USA
Genes (6): EGFL8, VCL, DKK1, GPSM3, CSPG4, OGN
